Paper: PMC11416606
Source: Rummagene, which extracts columns of genes from supplementary tables. Genes are given as human symbols even where the study used another organism, and not in the table's order.

Column: mmc3.xls-supplementary_file_3-geneID
Genes (16): BTN3A2 VSIR VEGFB HLA-DQB1 ICOSLG CD40 ICAM1 IL1B TGFB1 TNFSF4 CD274 VEGFA IL4 TNFSF9 CD276 BTN3A1

Column: mmc3.xls-supplementary_file_3-geneID2; mmc3.xls-supplementary_file_3-SYMBOL
Genes (20): VEGFB ICOSLG TNFSF4 ICAM1 ENTPD1 ADORA2A VEGFA TGFB1 CD40 BTN3A2 HAVCR2 CD276 IL1B TNFSF9 BTN3A1 HLA-DQB1 CD27 IL4 VSIR CD274
